Gene lists read by software from the paper's tables and supplementary files (Rummagene). Names were converted to human gene symbols, whatever the organism studied; row order is not kept.

Genes (56): BCL6, CCL2, CCR7, CCR8, CD163, CD19, CD1C, CD2, CD3D, CD3E, CD68, CD79A, CD86, CD8A, CD8B, CEACAM8, CSF1R, CTLA4, FOXP3, GATA3, GZMB, HAVCR2, HLA-DPA1, HLA-DPB1, HLA-DQB1, HLA-DRA, IFNG, IL10, IL13, IL17A, IRF5, ITGAM, ITGAX, KIR2DL1, KIR2DL3, KIR2DL4, KIR2DS4, KIR3DL1, KIR3DL2, KIR3DL3, LAG3, MS4A4A, NOS2, NRP1, PDCD1, PTGS2, STAT1, STAT3, STAT4, STAT5A, STAT5B, STAT6, TBX21, TGFB1, TNF, VSIG4
Column: 12967_2019_2113_MOESM3_ESM.docx-3-Gene_markers
Caption: 0.001, AJCC stage (p < 0.001) and ISUP grade (p < 0.001) (Additional file **3**)  Additional file 3: Table S1. Clinicopathological characteristics baseline in relation to AQP9 expression status in TCGA cohort. Table S2. Univariate Cox logistic regression analysis of PFS in TCGA and FUSCC cohort (PFS: progression-free survival; TCGA: the Cancer Genome Atlas; FUSCC: Fudan university shanghai cancer center). Table S3. Univariate Cox logistic regression analysis of OS in TCGA and FUSCC cohort (OS: overall survival; TCGA: the Cancer Genome Atlas; FUSCC: Fudan university shanghai cancer center). Table S4. Correlation analysis between AQP9 and immune cell infiltrations in ccRCC samples using TIMER

Paper: PMC6842264
